Source: Rummagene, which extracts columns of genes from supplementary tables. Genes are given as human symbols even where the study used another organism, and not in the table's order.

Genes (28): MFGE8 MLF1 NLGN1 PCDHGB3 PCDH7 KRABD1 MYO5B NLGN4X MX2 PCDHGB1 LRATD1 PCDH10 MT3 NOG MFAP2 LRRC32 NBL1 MFAP4 NEFM NRCAM NXT2 NFASC MCAM PCBP3 OSR1 NEFL MME NOVA1
Column: PROS-86-1508-s004.pdf-2-KLHL3

Genes (32): PTPRD SLC27A6 PLBD1 PTGER3 RNF182 PRSS12 PCOLCE2 PIANP RUNX1T1 SIGIRR RORB RBM24 PEAR1 PDGFD POSTN SERTM2 SAMD5 SATB1 PYGM RNF150 PROK1 SGCE RGN RAMP1 RAI2 SHISAL1 PDE3A PENK SERPING1 PDE1A RASGRP2 RGCC
Column: PROS-86-1508-s004.pdf-3-PCDHGB5

Paper: PMC13656324
